Source: Rummagene, which extracts columns of genes from supplementary tables. Genes are given as human symbols even where the study used another organism, and not in the table's order.

Genes (8): C9 C2 C12orf57 C3 C4A C7 C5 C6
Column: 12864_2020_Article_6759.nxml--Clone
Caption: Variation in SNPs and microsatellites resulted in **1**  Clones, clone composition, sample size, distribution of clones among populations, and diversity of alleles in D. unisexualis. For clone composition, allelic notation is (allele number in D. nairensis + allele number in D. valentini). Alleles shown in Fig. 1ArtavazC1C2C3C4C5C6C7C8C9C10C11C12Total number of individualsTotal number of clonesClone diversity (%)

Paper: PMC7216553
